Paper: PMC7805536 (part 1 of 2)
Source: Rummagene, which extracts columns of genes from supplementary tables. Genes are given as human symbols even where the study used another organism, and not in the table's order.

Column: ganc-11-137.nxml--Gene_Symbol
Caption: example, in AMER1, we detected somatic variants in 6% of samples, CTNNB1 (0%), DICER1 (**4**)  List of Genes with Reported Mutations in Wilms Tumors.The table lists genes that have previously reported to carry mutations in Wilms tumors. The sample number heading refers to the number of samples with somatic variants detected in the gene out of a possible 50 total. The percentage heading is the percentage of 50 samples with the somatic variants. Starred genes refer to the genes reported by Gadd et al using the Target Database samplesAMER1CTNNB1DGCR8DICER1DROSHAMLLT1MYCNSIX1SIX2TP53WT1XPO5ARID1A*ASXL1*BCOR*BCORL1*COL6A3*MAP3K4*MAX*NONO*
Genes (30): OR9G1 ACAN GPRIN2 ALPK2 PRIM2 KRT32 MKI67 PDE4DIP DNAH11 PTCHD3 MAP2K3 CMYA5 FCGBP OBSCN CACNA1B APOB COL4A3 NRAP OR2B11 NEB ADGRV1 PCNT SCGB1C1 ALDH1B1 KCNJ12 BCLAF1 RHBG MUC20 CA6 OR4C3

Column: ganc-11-137.nxml--Gene_Symbol_1
Genes (30): MUC20 BCLAF1 PTPRH DRC7 PCNT OR4C3 PDE4DIP PZP OBSCN ACAN RP1L1 MAP2K3 PRIM2 SCGB1C1 CACNA1B PLIN4 ANKRD36 MUC3A BPIFB4 CMYA5 DNAH5 KRT37 NPIPB15 RNF43 KCNJ12 KRT32 GPRIN2 NRAP MKI67 NEB

Column: ganc-11-137.nxml--Gene
Genes (12): XPO5 CTNNB1 TP53 DICER1 SIX2 SIX1 MYCN MLLT1 DROSHA WT1 DGCR8 AMER1

Column: ganc-11-137-s002.xlsx-Supplementary_Table_3-Unnamed_2
Caption: Deletions with accompanying LOH extended the entire length of **1**
Genes (89): ZFP1 PRSS54 TUBB3 CES1 DPEP2 C16orf95 CLEC18B WFDC1 CHST5 ADGRG1 FTO PLCG2 ATP2C2 SLC22A31 FANCA ADAT1 CDH11 PLEKHG4 RBL2 TAF1C CES5A NUDT7 MC1R ZNF469 LRRC36 GSE1 TMEM231 PHLPP2 PDP2 BCO1 ZCCHC14 TK2 DRC4 CDT1 CLEC3A SALL1 MT1A DRC7 ZNF778 NPIPB15 ST3GAL2 DDX19B KCTD19 CDH16 NLRC5 ABCC11 ACSF3 PRDM7 OSGIN1 SLC38A8 ELMO3 PKD1L2 HSD17B2 FA2H KARS1 WWOX SPIRE2 HSDL1 CNOT1 ZNF19 HAS3 ADAD2 IL34 PMFBP1 ZNF23 NOB1 EXOC3L1 CARMIL2 ZFPM1 NQO1 USP10 ADAMTS18 CTRB1 PDPR CDH3 KLHDC4 GOT2 KCNG4 NRN1L SLC7A6 CTU2 CNGB1 CLEC18A ENKD1 HYDIN RPGRIP1L BCAR1 ABCC12 MT1E

Column: ganc-11-137-s002.xlsx-Supplementary_Table_4-Unnamed_1
Caption: Deletions with accompanying LOH extended the entire length of **1**
Genes (564): CYP2F1 PRMT6 STEAP2 PLA2G3 GAS2L2 TTLL3 KRT75 PTPRZ1 PYCR3 DNAH7 CEP68 KIF24 NQO1 C11orf16 ELAPOR1 ZNHIT6 CEP162 CCT6B CDC27 TIMM50 NEXN DRC7 REPIN1 SCEL PDE4DIP SHROOM3 TEKT4 TOPBP1 HYDIN LMTK2 ZNF91 BRD8 MS4A6A MYO5B MAGIX PNN DLAT ALMS1 TTC29 CDK5RAP2 KCNH3 LRRCC1 CTTNBP2 UCK1 KANSL1 GLYAT METTL2B CES1 SPINK5 MAPK15 CFAP61 TMEM177 SELL DAW1 SCG3 SMPDL3B PDE4A DNAI7 PABPC1 GPR101 HYLS1 WDR31 HAP1 AFMID CTAGE6 APOL3 PIGR DNAH6 ABCA13 SMG6 CEP295 CCDC180 MUC20 RPGRIP1L DNAH1 CKAP2L SRGAP2 ZNF527 LY75 TF DTHD1 CALML4 DHRSX HERC6 IQGAP2 TUBA3E CCT6A TRIM5 EXOC3L4 SPEF2 NOMO1 DZIP1L CDHR3 USP35 EPRS1 ODF1 WFS1 INCENP ADGB MAP1A AMPD3 COQ7 EFHB ZNF302 CC2D1B RIPOR2 STOX1 KIAA0753 SYNPO2 DNAH8 IQCE CCP110 ABCC6 MFRP CDC20B C2CD3 DDX60L NIN ZNF474 TSPAN6 CCDC77 TAF1B PCDHB10 TUBB3 PRSS1 HUNK HHLA2 C6orf118 LIAT1 CCDC39 CEP350 FAM3B UBD RP1 GTF2IRD2 B3GNT6 SPICE1 IQCK DNAH5 MTMR2 GALC DNAI1 SPATS1 DENND2B NWD1 PLEKHH1 CYP2C18 PLAUR CCDC138 DPYD SLC25A12 ZCWPW1 CLCA2 LCA5L MYO18B GPR162 UBQLNL CYB5D1 MROH8 MAP3K19 ANKDD1A LIMCH1 CYP4B1 C6orf52 CSAG1 KRT6C CEP104 GSN SYNE2 ATP12A RRBP1 CYP1B1 PTPRT APIP CTSH PPARGC1B TNRC6C DCANP1 TTLL10 DDX11 MIIP AKNA CLEC7A LRGUK HSPBAP1 SERPINA1 RIOK2 PARP10 FLNB ATOH8 WDR90 CEP72 GRIN3B SLCO1B3 CFTR PRUNE2 DKK2 DIAPH3 MTHFD1 SERPINB11 ENPP5 CCHCR1 KIF9 GSPT1 DNAH2 EPHX1 ABHD12B GSDMB CAPN8 DMRT2 MAP3K15 GGH LIG4 MYH7B DNAAF11 CALHM6 FRAS1 COPA RXYLT1 ATP6V1B1 TTBK2 SLC22A4 LRCH4 MOS CEP192 ATP10B NUSAP1 SULT1A2 DISC1 COBL SPATC1 DNHD1 POC5 TLR1 GHR HTT TSPAN8 CFAP91 TRAK2 BTBD16 MAPT CEP128 SPATA13 PASK NUP98 HERC2 IFT54 RBMX EXO1 CAPS2 SORD CATSPERD PLEK CCDC34 FUT2 STOM ERICH3 CCDC33 SLC4A11 XRCC1 DNAH3 KIF23 ODAD1 PIP IFT38 EXPH5 CETN1 CDAN1 ANXA11 KATNIP MRPS31 CFAP46 LRRC18 CPAP ADGRF5 PCDHA10 SPATA6L C12orf60 CFAP69 GBP1 RIBC2 FZD8 PRR29 SLC26A4 CDH23 NBEA CCDC74B FBF1 DRC3 LGALS8 CEP120 NPIPB15 KRT5 PLA2G7 PARP1 NAT14 LTN1 GOLGB1 LRRC43 KIF27 CYP2A7 CNTRL ANXA4 PIK3CG KRT77 DCDC2 SFI1 RET IFT88 PSMD13 NPHP4 CYP2E1 GOLGA3 DRC2 SPAG16 SPAG17 SCLT1 MAP1B MMRN2 APOBEC4 CAPZA1 UQCRH RAPGEF3 NEK11 COL17A1 SDK1 DMBT1 BLM CROCC TUBGCP6 MMACHC ALDH1L1 NEBL AJAP1 DST FAM86B2 GIMAP2 EGFL6 PSMG1 RBM20 CHST5 ABI3BP NACA STX2 KIF20B ASCC3 DNAH11 GALNT4 CAPN13 HMMR PADI3 CHL1 HHAT IQCN C1orf87 HEATR1 DAPL1 AKAP7 ERO1B ZNF268 BPIFB1 CCDC191 ESPL1 SLC15A2 MAP2 RSPH3 AK9 GPSM2 CEP89 NUMA1 MAP4 VMO1 FAAH MUC15 HAUS6 PAICS IFT70A PTPRC ACOT11 CTSC EFCAB6 ELL3 PRR16 SLC14A1 PRR32 RMND1 KLHDC7A IFT74 SYTL3 RAB15 IQCB1 WNK1 COL9A2 IFI44 LAMC2 FCGBP HABP2 DNAH9 HAUS8 SERPINI2 DRC1 ANPEP NCAPD2 AKAP9 EFCAB7 DNAAF8 SP140L ALDH18A1 CTSS CWH43 GMNN CENPF ANKMY1 TTLL6 MZT2A PAM NDUFA10 CCZ1B TLR5 ZBTB7C MUC4 FABP6 PCNT EFCAB12 GPC4 TENT5C ZNF626 CEP55 SHANK2 CDK11A DRC9 MGAM LGALS3 BEND7 PKD2L1 MROH9 RPGR MSH5 CHGA COL21A1 CD36 C7orf57 LOXL4 TSPOAP1 DHDH CEP290 ZNF468 MYO1G BPIFA2 CFAP44 PTPRN2 CRIP1 QSOX1 CCDC81 FTCD DRC11 PLCE1 ADPRHL1 METRNL SLFN13 ATMIN SFRP2 NEK3 SLC52A1 TTC21A C1QTNF9 KRT79 ATXN1 SDR39U1 CFAP45 MCPH1 SPATA6 CFAP90 CAPN9 CFAP251 CFAP77 KNDC1 TPTE LRRIQ1 CIMIP6 LRRC34 CFAP47 CUL7 SORBS3 SCRIB C2CD2L MINDY4 NDUFA6 RSPH4A MROH7 LRIG1 BTC DAAM2 NINL DRC5 SVOPL QPCT NDC80 CORO7 IMMT RSPH14 LRR1 PRKN MTCH2 ATP6V0A4 ULK4 PTPN13 DNAI3 FAM161A HSD17B4 CC2D2A ANKFN1 UBASH3B DNAAF4 ALPK3 CCDC13 RGS22 VWA3B TOGARAM2 DSC3 MUC5AC PCM1 BRCA1 UBXN11 ATP6V1C2 HSPA1L ATG9B GTF3C1 TENT5B GBP2 CEP126 LCA5 ZBBX MNS1 CRNKL1 PZP LRRC71 SELE MC1R THADA MYO5A DNALI1 SULT1A1 ENPP3 RIGI NLRP2 PCDHA11 FMO3 SNTG2 OCA2 NPHP3 SLC7A2 MMP10 CAPRIN2 SAXO2 RASSF1 SEZ6L2 CERS4 TP53 CHPT1 CLDN16 ZNF648 CLGN TRIOBP

Column: ganc-11-137-s002.xlsx-Supplementary_Table_4-Unnamed_7
Caption: Deletions with accompanying LOH extended the entire length of **1**
Genes (141): CLBA1 CFAP276 MPHOSPH9 MYEF2 CEP63 ACSBG1 PRR5L RIN2 COG8 SNCAIP MBOAT1 CYP2C8 CEP250 ELF1 ATP7B DNAAF1 VTCN1 PHF3 CHCHD10 CEP135 FLYWCH1 GSTA3 SPATA33 MRPS30 MYCBPAP PCDHB14 BAIAP3 CTNNAL1 RAD51AP1 PLEKHM1 CP CEP85L DNASE1L3 MORN1 TEKT1 WDR38 ABCA2 POLN TRIM47 PCSK5 RPL28 RB1 CASZ1 CILP TOGARAM1 SLC26A2 DCDC1 ZNF124 APOO ALDH3B1 KHDRBS3 DIDO1 PDE6B XAF1 MLF1 UPK1B IGFBP5 FKTN ANKRD26 FSD1L HEYL ALDH5A1 ZNF106 NASP WWC1 FBXO15 ECRG4 DNAAF3 PKN1 CNGA4 HNRNPA1L2 BBS1 FOXM1 COL6A1 TARBP1 DEUP1 TCN2 KRT14 AURKA NFATC4 ATP2A3 TROAP SRGAP3 ROPN1L BCL9L ANKUB1 DGLUCY AXIN2 KRT1 TUBB2B SLC18B1 IZUMO4 SLC46A3 ANKLE2 ZC2HC1C EHD2 BORA BPHL SEPTIN1 NOL8 CFAP100 TACC3 FASN CDON RPN2 GLIS3 TTC8 SCIN JHY LRRK1 FAM81B CFAP157 FNDC11 MAD1L1 SAXO4 PAMR1 AGER PRKAG2 LZTFL1 HOOK1 CCDC24 LYZ CFAP107 PHACTR3 SIGIRR P4HTM GJB2 ODAD3 FSD1 GDA KIR3DL3 SLC2A13 DYDC2 IFI44L MYO19 AKAP11 CIMIP1 DYNC2H1 PPID CTXN1 LGALS9

Column: ganc-11-137-s002.xlsx-Supplementary_Table_4-Unnamed_10
Caption: Deletions with accompanying LOH extended the entire length of **1**
Genes (199): PKP3 IFI16 ANO1 KCTD12 ZNF214 PCDHB5 RRS1 RAPGEF2 ZNF544 LZTS3 TNFRSF19 CSPP1 DCDC2B CCDC17 CAPN1 BNC1 GPNMB SERPINB3 SPATA2 CD55 RABL2A CLCN6 ARMC3 TAF4B NOP58 FBLN5 S1PR5 QRSL1 LMNB1 CRMP1 FGFR2 SPAG8 ENG UGGT1 TSC22D1 MRPL23 ASTN2 CCDC40 ZNRF3 PTTG1 PATZ1 CYP2A6 NFAT5 ADH7 DDX21 CYFIP2 RERG PLCB2 FMO5 KCNK5 FYB2 SPATA4 XBP1 MRPL1 PIGO WDR54 CIMIP2C IFT57 CRACDL PRKDC FOCAD ZNF574 LRRC45 TXNDC16 LMF1 MAN1C1 NOPCHAP1 UTP25 SLC27A2 SCARF2 IFT81 PTK2 PRRT3 HSPD1 ITGB2 ZNF226 IDUA OSBPL1A ODAD2 FARSA PRB4 GALNT16 ALOX5 GABRP CTAGE15 ZEB2 ULK2 CETN2 NCAPG FANK1 IP6K3 TSNAXIP1 CEP152 TUBB8 CFAP53 DOCK7 CCDC89 DEPDC1 ALOX15 DHX15 VCL PPM1E ANKHD1 NEK1 CADPS2 CHST6 COL1A1 DUOX2 COL5A2 ATR ENO2 SPATA17 BTN3A2 KIF13B CCDC69 PTPRU RASSF4 TLR2 MDM2 CCNA1 FILIP1 FAM81A SDCCAG8 CENPW TMEM120B CLIP1 MAP3K11 LRTOMT PTPRM ASNS FSIP1 KIAA0586 HKDC1 ARHGAP39 ABCB10 B3GNT5 WDR86 LZTS1 PKD2 MEGF10 NMU IFT172 ENKD1 PSPH PI4K2B TRIP11 CEP164 AK8 CYP2B6 HNRNPA1 MOSMO NUCLEOLIN TDP1 PLEKHG7 SEC24B GP2 PCDHA12 HSP90AA1 CFAP410 SGSH SACK1A CEP85 MYC FBLN2 GRAMD1C PLEKHS1 ACTR1B MYO1E MID1 RACGAP1 MYO5C OR13A1 KRT10 PSCA CFAP58 CTDP1 CCDC15 CFAP43 APC WDR73 LIMK2 CCT3 ANXA8L1 MSN DLEC1 TSG101 CSMD1 EVI2B SCCPDH ADAM28 NEDD4L TUB ATG2B RAB36 IRS2 RGMA TEKT2 CEP97 CFAP52

Column: ganc-11-137-s002.xlsx-Supplementary_Table_4-Unnamed_13
Caption: Deletions with accompanying LOH extended the entire length of **1**
Genes (929): TAAR5 WDR88 GCNT7 SLC38A8 AOC3 TRIM49C FGF19 RNASEH2B MSH2 KCNMB1 SLC26A6 FAM171B FAM171A2 DRD5 ARHGAP33 EFCAB5 EIF2AK3 OR1L1 TRIO TSKU TM6SF1 SKIC2 ZP4 SEMA6A TBC1D32 PPP1R18 NRK ENPEP ADAMTSL5 CATSPER2 BBS12 PCDHGA7 PCDH9 CYFIP1 SLC15A3 HNF4A CLCC1 CNTNAP4 AZU1 SERPINB12 TMEM129 TBXA2R TYW1 SLC37A1 PRUNE1 AEBP1 TMEM247 CNPY4 LILRA2 BPIFB6 LCT OR4C15 IGSF22 TELO2 BHMT2 FLNA ZFAND2B SSUH2 CD300C EPOR APCDD1L CD101 APOF ARHGAP31 MVB12A RASA1 KDM4E CCDC28A ATRIP ZNF222 TRMT10B PYY SYT9 ACAD9 ZNF684 YTHDF1 ZFP64 SCML4 MAGEB5 HDAC7 RRP8 ORM2 TMEM232 GPX6 FBXL14 SLC28A3 REC8 WDR7 KIF3C TMEM43 OR6B1 PRPF31 PLAGL2 OR5M11 MPO PLEKHA7 MAGEB10 MYL5 TMF1 ZNF853 PSG2 ANKS6 PITPNM2 NSUN6 VWA3A CSAD ADGRB1 CD109 VPS11 ACTL7A ORC1 OR2Y1 GALNT6 HNRNPDL POGLUT3 CFHR5 KIAA1549L MEIOB BTNL2 ATXN1L POLR1E C2orf78 BUB1B SLFN12L DND1 ABHD16A CARF ZNF891 LYSMD2 KCNK13 EMILIN3 GUCY2D OR6K3 BOC VPS9D1 AVEN WT1 TIMM44 PLSCR2 USP34 UCP3 S1PR4 RASA4 SACK1C SPDL1 IFNA2 DMWD COG4 SLC35G3 PSD2 CPA5 SLC46A1 SUCLA2 AASDH ZNF487 KIF25 CABS1 STAP2 FGG JARID2 RFX7 MT-ND5 SDR42E1 F3 TMBIM4 OR4C6 ZSWIM2 SWI5 SLC67A1 OR14J1 SMCO3 CLCN1 CERK ILDR1 ZFYVE26 KRT71 EHHADH RAG2 PDE3A HS3ST6 INTS1 RAD51AP2 ZNF35 ZNF396 LPXN SERINC4 USP50 MGAT4B ENPP7 MIB2 OR10G8 SLC25A38 CRYGN GSTT2 KASH5 POLM PBOV1 POU2AF2 USF3 SLC9C2 ADCY7 SLC17A9 LETM2 ABCA1 UPP2 TMLHE MATN3 EME1 MOGAT2 SMC4 PTPN12 IL17RE ENTPD2 PUS3 ZNF398 SYT5 LRRC4B THSD1 KIF4A ALKBH2 OR1L3 APLP1 KIF16B MMADHC PRSS53 GBF1 APH1B VILL RNF208 TARM1 LENG8 RFT1 ZNF155 PALM2AKAP2 MRPL50 NT5C EVPL SNAPC3 PPFIBP2 NAALAD2 TBX6 FCHSD1 LUZP1 CSTL1 SPESP1 LCN1 ADGRA2 NHSL3 NOTCH4 TBX1 FGA LTBP1 HIVEP3 ABCB1 PEBP1 URB1 TP53INP2 ADAM2 ACP6 MDC1 MYBPC3 R3HCC1L SH3PXD2A ZNF439 HLA-DQA1 LDHD DENND11 WWC2 ACAD8 CGB2 ACE SLC2A10 DIS3L2 HS6ST2 TNIP2 REST MRM2 FGD2 DCAF8L2 VWA5B2 GP5 ERVMER34-1 MANSC4 IL40 ANKS1B PDXDC1 AHCY TOR3A EVPLL PHC3 CDKN2A DPYSL4 MYO9B TBC1D21 FCSK SIDT2 YME1L1 IL17REL ASTL COMP SOX7 ZNF850 AFDN TGM1 GRIA1 FBXO40 RBP1 UGT1A4 ARHGAP40 POMGNT1 TTC23 TFDP3 NHLRC3 SFTPA1 MAP7D1 PRRT4 ZBED11 NBEAL1 CYSLTR2 MADD ANKRD22 ATP11A FCGR3B GPD1 ARL14 CXCL10 GYS2 STK17A CYTL1 MUTYH ARHGEF26 UNC80 SREBF1 PLOD3 COQ2 NFIL3 MOB3A TAP2 USH1G FOLR3 UGT3A2 RGS12 KRT33B VPS35L RFK SYPL2 ST8SIA6 SLC12A6 ATG7 TACSTD2 TCP11L2 CREBZF C6orf132 OR4A47 OR8B12 IFITM3 LIPK IFT122 RNF17 GCM2 CLUL1 UROC1 IRAG1 MAP3K10 RHD MPHOSPH8 RSAD1 TAS2R1 ROR2 PALLD FLT1 ARFGAP1 OR2H1 CRPPA ASPHD1 PILRA LPP NXPE3 CC2D2B MRTFA TTC4 VPS16 GNB5 FGD3 TMEM72 MMP8 AOC2 TARS1 ZIM2 BRD10 SOWAHB STARD6 SCN5A VPS52 NFKBIB HSD17B13 CLCA4 CIDEC FN1 MPZL3 ARHGAP42 NIT1 NELFE DDX49 ZNF599 MOCS1 MS4A13 LECT2 NOP53 GAST ZSCAN29 ZIM3 OR10K1 QPCTL OR2L13 DQX1 TMEM237 NPIPB11 TSR1 FAXDC2 MR1 PREX1 EQTN RBFOX1 IFNL3 TMEM131L METTL8 LRP10 GPI UBA7 DCLK3 PSORS1C2 USPL1 CLPS DENND2C ZC3H13 APOA4 D2HGDH SLC5A11 ZBTB49 CLEC6A ZNF695 DPEP3 SMIM8 TAAR2 SAA1 GIGYF1 PAH NUP43 FADS6 CRYBB3 KRT7 ARHGAP32 XIRP1 ADAMTS6 HEATR3 MS4A2 HDAC4 MCAM TGM7 GJA9 MLIP CCM2 ATP23 R3HDML TRIM6 PYGL DRD2 UNC45A GRIP1 ANKRD11 RFLNA KIR2DL3 SYNGR4 DNMT1 DAPK1 CCDC42 CRIPTO PIGN HEBP1 AARSD1 EXOC3L2 ITGA4 LLGL1 BRDT TSPAN19 KIAA1210 CCDC142 B4GALNT4 PSMF1 NEMF OR9Q1 KRT4 AP5Z1 TLN2 FCN1 CHMP4C MPDZ SSX5 PCDHGC5 REXO1 COPS9 CLEC18B ECT2L DMRTA2 CFAP57 CD180 ELP2 DLC1 GSE1 TDRD7 TMUB2 MAN2C1 ESPN SH3TC1 CHTF18 GRK1 TTYH2 CNPPD1 RGL2 KRTAP10-9 OR4K5 LGR5 LSG1 PCDHGC4 THOP1 RNPEP MTHFSD PRODH2 SLC22A12 SCN4A FDXR PADI1 MAS1L OR1N2 GATC FGFBP3 JAG1 HLA-DQA2 CHRNA5 PCDHGB3 OR8D2 PHLPP1 CTRL ZBP1 WASHC4 FCRL3 CPNE7 FBXO2 ZCCHC13 ZNF107 LGALS9B PYHIN1 DNAJC14 LLGL2 CDC5L ZNF333 ENTREP3 AKTIP XKR4 BSG ZNF732 FGF20 ACSM1 DVL2 NSMAF DDX28 KLK4 GABRA6 UGT1A3 TYMP TCERG1 MT1E NTNG2 TMED6 A1BG PRB3 MOK C1orf210 ZNF98 GRIK2 ZNF257 GAB1 TPTE2 VPREB3 TSPAN16 SLC10A6 PEPD NT5C1B-RDH14 PRAMEF13 LDB3 RYR1 HCLS1 TSSK2 JPH1 BEGAIN TEAD3 MKNK1 ITGAD ZNF615 WBP2NL CD274 RAG1 OR4Q2 STARD13 OR5L2 HMGXB3 FAM53A SLC3A2 FBXO46 IFFO1 DOCK11 CLHC1 DCDC2C MAPK8IP3 DHODH TMCO1 KLHL10 SCUBE1 AKIRIN1 PLEKHA2 PJVK OR6C75 PRG3 OR1M1 CLEC4M MKRN3 ENTPD4 CORO2B ZNF429 BIRC7 SLC26A11 MRPL37 MAPK8IP2 SLC10A2 SFMBT1 SPTBN2 SLC7A14 GLMN SLC25A45 LENG1 CDH15 GAS6 CRYZL1 ZMYM2 GML ZNF418 COG5 SACK1G ZNF235 DNASE1 EEF1AKMT2 MAP3K6 ASCC1 NEUROG3 HSPA12B NOD2 ME2 DNMBP KNL1 PIK3R6 PARD6B ZNF708 EVC2 OR8J3 RMI1 ARL6IP4 C8orf58 MT-CO1 RANBP3L PAGE1 VIL1 TRAT1 EHBP1 ZBTB22 TVP23C OR5M8 KRT80 WARS2 ABHD15 USP3 IDS PDZD7 OR10A5 TMEM243 FGL1 WNT11 ECT2 MTNAP1 PGAM4 C18orf54 FCAR DAG1 TMC2 SLC4A1AP OR2AP1 ERFE RXFP3 ABCG5 SGK2 SERAC1 GPR146 SNUPN RGPD8 ACOX1 GRK7 POF1B TFEC CLCN7 GAS2L1 ANO9 CHRND TUT4 SHCBP1L ZNF619 SCYL2 KCNJ10 OTOP3 KIAA0513 RGPD1 OR52B2 TCHHL1 CDC42BPG PRPS1L1 ALKBH8 TULP3 MCCC2 TRAK1 PRR19 TAAR6 CARNS1 RHAG LYZL2 B4GALNT1 OR6A2 PLS1 CHRFAM7A GPR148 DENND4B EIF4G3 GGT5 UBN2 RFC1 GMPR2 GPR142 OR8B3 CDKL4 ZNF653 POLR3A C6orf163 SLC10A5 RAB6C LGI2 OR1E1 KPNA2 SNAPC4 TMC7 PLD2 GATA4 NT5C1B GRIK4 CTAGE9 MCOLN2 ITGA6 SLC39A4 OR10G9 FAM193B OR2AJ1 GPR157 CUEDC1 ARMC7 KDR KLHDC7B ARHGAP30 RGS20 TMEM123 NUTM2A ZNF606 LRP12 TBC1D9B UGT1A8 OR2H2 COL4A1 RPF1 PRMT7 ENOSF1 HRNR LRRC14B H2BW1 LRRC28 SIDT1 AAAS AXL PHRF1 SAMD11 TMEM255B NBPF15 SEMA6D C5 MRAP LIPG ASIC3 CCDC163 RRM2 ASCC2 ETFBKMT FAM227A ZNF510 PLXNA3 NINJ2 KIF20A SOWAHC FSCN2 SLC1A1 MAP3K13 PDE11A TRPM8 WDR76 PODXL2 ITGA8 RFTN2 SBNO2 TMEM198 HLA-DRA STK16 AOX1 GPT OR1L8 ARHGAP27 SEPTIN4 RNF20 MOGAT3 SELPLG DEFB1 AVPI1 BMS1 AXIN1 PIGG CLK4 NUDT13 FRMD3 EZHIP RENBP FCRLB IRF2BPL CDHR1 ZSCAN30 COQ4 ABHD14A CASKIN1 CDH26 FIRRM IRX4 FAM110A HES3 NOCT GNPTAB ADH1B GFI1B STK11IP UTP4 PCF11 NSUN4 BIK BANK1 STPG4 SLC27A6 DENND5A RETSAT CDH4 STXBP5L TULP2 KRTAP10-12 CAD MICU1 KLK14 DUSP8 RBFA UNC5B FLOT1 BCAR3 ACSM6 PHKB MAN2B1 PIGM CCDC47 LRPAP1 TRIM16 MCTP2 LEMD1 SLC33A1 ANKRD60 ADAM12 CD300LF HTR4 DPPA4 ETV4 OXSM KIAA1328 SLC25A41 TFR2 DGKE LGR6 RHBDF2 TAOK2 APOBEC2 TTLL2 PDLIM5 RABEPK NAPSA DUSP5 SLC13A3 RTL9 FCRL5 SPP1 CCNB3 GCFC2 GGTLC1 VCPIP1 BCAN FRMPD3 OR6K2 FRMD1 ITGAL LPIN1 TSLIG3C RIF1 ATP2B4 MTHFD1L

Column: ganc-11-137-s002.xlsx-Supplementary_Table_4-Unnamed_16
Caption: Deletions with accompanying LOH extended the entire length of **1**
Genes (1136): AQP1 RINL PNMT EXOSC8 SLC2A7 LRRN4 WDFY3 LSR ANO8 CLNK PGAM2 ZBTB39 STPG1 KANK4 MRGPRX3 SLC8A3 DIS3 SOFU1 BIVM-ERCC5 VSIR RIMS2 LYZL1 NOP14 CD99 KIF18A C1QTNF12 GLYATL2 RAD54L POTEM PMVK ZNF506 MAP3K4 SLC28A2 ZW10 HAVCR1 MED24 ENTHD1 ATF1 CDX2 MUC7 QRFPR VSIG10L ZNF37A KMT2A CPN1 WDR17 SETDB1 PWP2 ITGA7 CWC15 TXNDC5 FAM13C MYO3A FOXL2 CDKL1 PTPN22 FXR1 BAZ2A ZNF577 SAAL1 SLK ZSWIM6 TESMIN SUGCT HTATSF1 LCN10 LAMA3 ECE2 DIS3L CNTNAP2 GAL3ST4 FCRL1 OR5B2 TMC1 NSD2 RPL10L GNB1L COL27A1 PHKA2 ACTRT3 PHEX FNDC3A SLC6A5 POLI AK2 POLR3C MRPL55 SH2B3 DNAJC25 AP1S3 ACTL6A KCTD19 POTEG YBEY ADGRB3 HDC F2RL2 DCAKD CLEC1B DOK3 RYK SLC17A1 OR5K1 KIAA0232 STAG3 PSIP1 NRXN1 SPNS2 DOCK9 TSSK1B CCDC62 GAGE2D C4orf17 ZNF519 MTDH SLC2A5 NRSN2 PAPSS2 NLE1 NMBR PTK7 PHLDA3 ATG13 SCN3A ITGB8 DLL3 RANBP2 LINGO3 STAG2 PCDHGB4 CYP26C1 FBXO38 TTC7B SFSWAP USP42 ACAA1 MRPS5 ATRN SLC2A3 HIVEP2 CDH7 CRB2 SHROOM1 CTBS USP24 DHX58 GPRASP3 DEFB119 PIDD1 MIS18BP1 IFIH1 ASB15 ALK LACTBL1 JAG2 TRPM2 LAPTM4B PSG1 FSTL4 PTGIR SLIT1 ZBTB4 KALRN FAM111B DSN1 KEL B3GNT4 TP53RK RASL11A ZNF454 MRPL57 IL12B ZNF551 HYAL4 MMP16 GCNT1 PTCD1 POR SSPN PDZD8 LRRFIP1 ADGRD1 SPANXN2 SON CAMKK2 SEMA4C TBL2 WNT8A CARM1 ANKRD17 TREML2 XKR7 MRPS28 PACS1 TNFAIP2 C17orf75 NOS3 KCNK6 URAD CARMIL1 ARSA KRT12 AMER1 ZNF7 CASP5 KAZALD1 ERCC3 RCN3 PRSS36 FAM163A CRP MBNL1 SPRN TRPV6 OLR1 SPACA3 NEO1 LAT KRTAP16-1 ZNG1F SLC12A9 USP32 TRO SCAF1 MAGEA11 ABCD1 IL15RA KLRG2 WFDC1 F8 CC2D2B REM1 UQCC4 LCE1D VWC2 NR1I2 PPP1R12C VN1R2 GYG2 GPX4 IGLL1 DNPEP SMG5 TRPC1 RILPL1 NFATC3 PPM1J EPHA7 PSG8 INTS8 PMPCA SLC45A3 CARS2 DPEP2 USP54 SLIT2 ZNF727 DDX52 OR4D5 ZNF77 MRPL43 PPTC7 RNF145 SSH3 MED19 RAD50 AQP2 GPR63 TRPV4 FBN2 IFNA1 PRND KIF1C PYROXD2 PHYH ABCC10 SLC12A3 CALCOCO1 TBCD ACAT1 SPRR3 MIER1 ELOA OR10W1 PROB1 GARIN4 CSH2 CASKIN2 UQCRB PTPRK AHCTF1 ZNF407 TMPRSS5 SERPINB4 DTD2 GREB1L OR51T1 SAA2 ZNF440 OMP OR4D10 MRPL38 GOT2 KLHL30 CCNL2 TMEM88 TNFRSF10A TMEM144 TMTC1 CSF2RB NRP2 PPT1 PDX1 SYN1 TRAPPC9 MUC19 NELL1 CDH9 KDM4D ANKHD1-EIF4EBP3 FASTKD3 EPHA6 XRCC4 C16orf95 SLC15A5 GABRQ GCNT2 DROSHA MAPKBP1 LRRC25 VAX2 CENPL PROSER1 ABRA PHC1 WNT5A ANO2 SRSF9 FOXN1 RINT1 STX17 BEND3 ITIH6 PRRC1 TDRKH UBR2 CTCFL TMEM231 CEL DYRK2 NXF3 PAPPA2 SAMD9L DCC TMPRSS11A TINAGL1 SLC29A1 CLPX MYDGF ZNF354C EIF4B MYH7 SFMBT2 SOHLH1 VAV2 FCRL2 CPSF2 KRTAP10-4 LAG3 APBB3 ERC2 NF1 POLG2 TNRC6A STK38 PCDHGB6 ZNF570 GREB1 FAM180A OR10AC1 ZNF831 ASXL2 MARCHF8 PTPRO CNTNAP3B SOX1 TDRD9 GABRG3 PFKFB1 ZSWIM5 ZNF202 BTN2A1 SLC4A10 CST3 ALKBH1 PADI4 IGSF9 TAS1R2 FBXO27 KANK1 RASGRP4 DNM3 INF2 ALDH9A1 JUN VWA2 KRT85 FOSL1 AGRP SEMA5A GNGT2 PCDHB2 NBPF12 RYR2 GMIP EPS8L3 IGLL5 AQP6 POMC SMOC2 GYPB CNGA2 ZZEF1 ARVCF RBM6 DIP2B BOD1 SLC39A3 WWOX FASLG COL15A1 INPP5D IARS1 DUOXA1 LRTM2 SLCO2B1 ALG12 CRAMP1 EMC10 H3-5 TRIM17 EPS15 MESP2 RILP COQ8B OVGP1 UHRF2 CFH ACY1 SGCZ ATXN7L1 PTCD3 NT5DC2 SCAF8 LRRC4 PPP6C OTUD4 ETV7 ADA2 MT-CO2 SPEN FNDC1 TRIM34 SLC22A11 OR10A7 CRHR2 TRIM77 SPOCK1 CPED1 WWC3 NECTIN1 CIMAP1A SPATA21 ANGPT1 ZNF550 SEMA6C PEX2 EIF2AK1 SEMA3C TRIB3 FBXL19 NRDC ST18 SOCS2 GPRIN1 MCM9 SYNE4 PMEL EMCN ARFGEF2 ZNF18 SCN11A VCF1 WFDC8 ZBTB37 GANAB EPYC RUNX1 FZD9 OR6T1 USP25 MTO1 REV1 PRR15 TRIM68 MAP3K1 NUP160 MTARC2 OMA1 PRAMEF11 ZNF655 OR14A2 ALG10B DUSP23 TNFSF8 DNAJC21 L3MBTL2 PRAMEF22 SMPD1 TNFRSF21 TLR4 MAGI1 EPB41L1 RGP1 KIAA1143 SYNRG TMED7-TICAM2 SSR1 CLN5 KREMEN1 MCHR2 KDM1B CMA1 ANGPTL6 ESX1 OR2AT4 ZNF532 ADGRG1 FAM111A NEIL3 NAALADL1 TM9SF4 CLOCK CDH2 TOMM40L GPHN NUP210 LHCGR PCDHGA5 ANKS4B RECQL4 ARMC10 SAMD10 KRTAP12-2 ZNF483 HTR2A LINGO4 OGFOD1 GAA BASP1 VPS37C ASB3 BCR ASXL3 NEBL PIGZ NBPF8 CCDC159 ZBTB11 LEMD2 TOE1 CWF19L1 MRPS35 SQOR TICAM2 KCTD3 DNAJC30 FOXRED1 ZNF665 KCNC2 FGD6 SUOX CHRNB2 KCNJ14 PSMB7 MBLAC1 NDUFA9 ZNF768 ARL11 MOGAT1 PCDHGA1 DHX38 SLC47A2 ZNF644 ARHGEF25 TRIM4 ZBTB10 CHDH DTNB TJAP1 PCP2 SEC24D SSX7 RAD54B PIGT WNK4 ATP1A2 SH2B1 PDE1B SCAF11 SPPL2A TCF7L2 GINS4 RC3H2 ZNF620 BHLHE22 MRPL47 SLC26A5 FCER1A OCEL1 ZNF579 LHX8 SNX29 MANEAL FHIP2B AEN LRRC26 CDK13 TOP3A BTBD17 KLB C19orf47 NUP188 DUOX1 MED11 ITPR1 DISP3 GPR155 OR11H4 CCNF ITLN2 SHROOM4 RASAL3 EDEM3 THSD4 ARHGAP5 GMPPA RNASE9 HYCC1 HAL TNNI3K FRG2B ETFDH ACOT4 CYP7A1 APOE ACSM3 CTNNA2 SFXN3 INTS6L TUT1 OR4C13 ARMC5 GOLIM4 PTH1R SMC2 SLC35F3 VPS4A TNS2 BTNL9 EPB41L2 STAC3 ADAMTS8 EHF F2RL3 PANK1 CLSTN1 TLX1 ZNF711 PHAX TTC23L TEPSIN NEK9 PTPDC1 SPDYE4 CLIP2 USP9Y C17orf100 BCAM RPRML IPO5 FAM227B UMOD AFG2B TRIP10 ZCCHC7 PRR35 NKPD1 JPH3 RALGAPA1 APBB1 NOL9 TENM1 CCDC71 CAMSAP1 IRS4 NLRP3 DDX19B CACNA1E THAP8 TST ZNF677 POLDIP2 SNX21 FMNL2 TMEM183A FLAD1 HELT L3HYPDH CHD2 PWWP3B CEMIP TRIM10 CDK5RAP3 GNB3 C19orf38 SLC5A2 DLL4 APCS TRIM62 CCDC50 RPTN SLC27A5 NVL TMEM71 PER1 ACAP1 RFPL2 OPALIN NUDT17 JPH4 SLC26A3 TRPM6 HYKK SIPA1L2 PHC2 ATRNL1 ZNF507 DACT1 RABGAP1L SIX3 RAB40A SCO1 NMUR1 GAREM2 TRAPPC8 SLC1A5 MTG2 TDRD15 CDC25C LYVE1 KRTAP1-5 ZRANB3 VANGL1 ZNF233 P4HA2 ZNF441 BRD3 OR13C4 DEFB128 LILRA1 TEX13B PKDREJ NGF FSTL5 PODN ZNF638 SEPTIN14 SLC5A4 DOK2 FGFRL1 UPB1 DNAJC28 MMP25 RUBCN ZNF597 GPX2 E4F1 SLC60A2 ZNF837 DGKZ CYP4F22 INSL3 WDR33 MMP17 ST8SIA2 SASH1 USP39 CASQ1 SGCD TFIP11 DTX2 FITM1 ZFR ZBED6 CAMTA2 PTPN14 PDS5A ATP5MF-PTCD1 BTBD1 ZNF410 CPVL TTN MCCD1 TBC1D4 ZNG1A OR2S2 SIRPB2 LRRC8E GEMIN2 CHD6 LRMDA OR6J1 GRWD1 ZNF730 ZNF33A GTSF1L ANGPTL1 TRIM39 FSAF1 ROBO1 WRN GRM1 RASIP1 CORIN DHRS9 PLTP VNN2 TXNDC11 GPR78 STAMBPL1 ZNF181 SLC25A23 BLK BBX ZKSCAN4 IFIT5 ITSN1 RGS21 GCSAML PKP2 TMED3 ZNF223 PRAMEF12 ACP5 HIP1R MYH2 RLN3 VSIG10 OR10V1 ARHGAP45 MCM2 PRR33 KHDC1 PKP4 SCMH1 SCARB1 NEFM FAAH2 NCKAP1 ZNF763 ARHGAP29 DGAT1 ENPP1 EML3 ARRDC3 MYBPHL MFSD8 LTK CREB3L3 TTLL13 MTERF4 ABCB4 ZNF215 SRRM4 TNRC18 SLIT3 B3GAT2 PLEKHN1 MYCBP2 BEST2 COL14A1 GPALPP1 MAGEE2 MECOM ZNF83 WBP11 MTNR1B MFNG EEIG2 RSKR ADAMTS15 USP20 TYSND1 GLT8D2 CCNQ GJB3 CNOT3 RHOBTB3 TTC39B ADAMTS4 C10orf53 A4GNT KRTAP9-1 FILIP1L PON3 UNC93B1 CCDC68 PRR5-ARHGAP8 TPMT BMF OR1F1 FARP1 SDSL TBC1D10C TDRD6 KRTAP4-4 ZNF282 NOM1 SLC7A6OS ELMOD3 CALCOCO2 C6orf136 PRDM6 BAZ1B DGCR8 SIRPA MST1R SENP5 NUDT7 NLRP6 TBC1D5 MMRN1 DENND1C FJX1 FA2H CCDC9 GBP5 UBASH3A ITPR3 DPP6 XPO5 BRAT1 SH2D3A MCF2 VPS13A GNAT3 ADAMTS3 GGN CRAT HOXC13 MEIOC TBC1D2B CCDC28B PEX11G SLX9 IL11 YY1AP1 EME2 OR7C2 PDHA2 TRAF2 KLK12 GATAD2B SRPX SARDH VSIG8 SORCS1 ADGRB2 DGKQ ZMYM3 SPN FAM114A2 XPOT POLR1A NBPF20 CYP2C19 CNKSR1 FAM13A CRISPLD2 PCCA DBF4 HS6ST1 MFSD2B AAMP TREX2 NLRC4 CCAR1 RBM23 KRTAP4-2 CBX6 SLC45A4 SLC35B3 ATG4D ZFPM1 IQCF1 ARMCX6 ZFP69B CHD9 CISH NAB2 ZC3H12D GET4 MSH6 MBD6 RD3 PCNX1 HDAC9 ANKRD34C FERMT1 ZFYVE28 FGD5 LAMB3 KDM5B MRPL51 ALPK1 TMEM239 EDNRA BCHE LCTL ACSF2 PLXDC2 ST6GAL2 ZNF816 KIF1B ADAMTSL4 MRPL22 VPS45 CUL4B RELCH CRIM1 KRT31 AQP10 UBR4 GALNT13 GCNT4 DEPDC5 FABP9 ZKSCAN5 JAK3 CHRNA10 PDHB UPF2 FAM50B ASPA PNKD RAD1 SLC35D1 RSPH6A AMER2 ADAMTS20 MYOCD SMIM23 NISCH NIBAN3 SLC39A12 SEL1L PGA3 LAT2 SLC5A3 LAIR2 ANKRD2 ZDHHC11 ZNF234 MICALL2 COL8A2 KLHL17 CCR5 TRIM39-RPP21 ATP10D ALG6 ATF7 DENND4C MPHOSPH6 NEUROD4 C8B CEACAM8 POTEB SLC12A8 ZNF747 GALNT12 ENAM RSF1 ZNF524 PFKL DRD4 BPTF POM121C KRT222 XAB2 FREM3 DDR2 SCN10A BFSP2 TMEM106C ECHDC2 ULK1 LYPLAL1 AFP KLK13 PPIC EEF2K ZFC3H1 SIK1 BPNT1 DOCK1 HMCN2 ZNF207 SRRM5 ZKSCAN1 SMARCA4 ALKBH4 SGSM3 DEPDC7 USP10 EMILIN1 ITPA GABBR1 RBPJL LAMB2 MEP1B LPIN3 KLHDC10 MAPDA DDX20 JMJD4
